Paper: PMC8401190 (part 1 of 3)
Gene lists read by software from the paper's tables and supplementary files (Rummagene). Names were converted to human gene symbols, whatever the organism studied; row order is not kept.

Column: 12943_2021_1405_MOESM3_ESM.xlsx-er-gene
Caption: (both for mutation and expression) to all the available genes (~ 18,000) (Additional file **3**)  Additional file 3
Genes (517): POLH, UPF1, HFM1, ODC1, UVRAG, KAT6A, PNKP, UBA1, POLR2C, TREX1, WWOX, SON, PPP6R1, TINF2, OGG1, HINFP, DYNLL1, ACTR5, FANCC, POLR2K, REV1, XAB2, UBA2, COPS4, ING3, WRN, TDG, TTK, EHMT2, MSH6, ELP3, RAD9B, NEIL2, CTC1, MPG, SETX, POLB, MCM9, NABP2, EID3, ACTR8, MNAT1, ALKBH1, INO80, DHX9, MMS22L, BRCA1, PIAS1, INO80E, STAG1, YAP1, SPRTN, RDM1, RAD17, TERF2IP, PIAS2, RFC2, BARD1, RMI2, YWHAZ, DDB2, PARP3, TOP2A, MVP, CDKN2A, ING1, CCNA1, POLE, APLF, COPS7B, FANCG, POLR2F, PHF11, PRPF19, RFC3, PHRF1, XRCC4, HUS1, CDKN1A, ACTL6A, APEX1, MMS19, POLD2, PRMT6, COPS3, AUNIP, ORC6, SMC3, TP73, DAXX, TIPIN, SMARCAL1, DLGAP5, PPP4C, RTEL1, MSH3, ORC4, RRM2B, MLH1, USP48, SOD1, TIMELESS, GEN1, TIPARP, PHF3, ERCC5, RPA4, POLR2D, RRM1, TGFBR1, CSNK1E, EEPD1, NUDT1, XRCC6, FANCD2, COPS7A, NCAPG, NCAPD3, DDB1, NCAPG2, AMN1, SAMHD1, XRCC2, TICRR, POLE2, POLL, KAT5, TRIM28, EME1, SMARCD1, UBE2B, INO80C, DNTT, APEX2, RAD18, RBX1, ARID2, COPS2, POLA2, TET2, GTF2H2, TP53BP1, CCNB2, ZNF451, EYA3, DDX1, NEIL3, STK11, PPP6R2, ANKRD52, SIRT1, RBBP8, EXO1, RAD50, MCM8, PLRG1, SWI5, INO80D, CCNB1, RAD51C, BRCC3, XPC, BRCA2, TLK1, DCLRE1B, ERCC1, PMS2, CUL4A, SMARCE1, POLM, FANCE, GTF2H1, CENPS, ANKRD28, PPP6R3, UBE2T, ERCC2, NPM1, SUMO3, CLSPN, H2AX, TERF1, DDX11, VCP, GPS1, EIF1AD, H2AZ1, LIG1, RFC4, TERF2, NFATC2IP, POLD3, UBC, SFR1, PINX1, RRN3, CCNH, ACD, TOP3A, SMC1B, GADD45A, CCNA2, NAIF1, POLR2I, DUT, SUMO2, RFC5, XRCC3, CCAR2, MSH2, STAG2, TNKS, ABL1, SMC5, TOP3B, FH, GTF2H5, FANCA, CHAF1B, NIPBL, POLD4, SUMO4, UBE2A, UBD, RAD21, RUVBL1, APC, FHIT, H1-0, MBD4, MEN1, ASF1B, UIMC1, DDX10, TDP1, PBRM1, SHPRH, MSH4, NOP10, POLR2E, NSMCE1, RPAIN, SMG6, RAD1, PER1, SMC6, COPS5, ATM, MAPK14, LMNA, CRY2, KDM4C, TEN1, CDCA5, KDM5A, SPO11, CCND1, BAZ1B, CDC25B, CUL5, CRY1, HDAC10, RAD51, NFRKB, CHAF1A, PRIM1, RPS27L, ATR, EME2, SPIDR, RFWD3, SMARCA2, POLE3, POLR2G, FANCF, UNG, VHL, STK24, PALB2, ENDOV, SMC4, FANCM, PPP6C, TELO2, ELP2, EGFR, FAN1, MYBBP1A, PARP10, LIG3, CCNC, RIF1, SMARCC1, TADA3, RNF4, PLK1, CHEK1, PIAS4, RMI1, MDM2, PPP4R1, RFC1, TNP1, PAXIP1, POLI, ERCC4, SMG1, CHD1, ASF1A, PARP4, PMS1, AKT1, FAH, CHEK2, PARP2, POLR2B, DCLRE1C, PIF1, MUTYH, UBE2N, MSH5, ESCO1, ORC1, NSMCE2, NCAPH2, CCNB3, GAR1, LIG4, TCEA1, RECQL, ARID1B, BRAT1, RPA2, BLM, TONSL, ANKRD44, CETN2, RAD51D, ERCC8, TOPBP1, ERCC6, NHP2, POLR2J, RAD51B, PRKCG, GTF2H4, PDS5A, XRCC5, POLK, CCNE1, CCNO, IP6K3, CNOT7, APTX, ALKBH3, KDM2A, CDK2, SETMAR, MDM4, TDP2, MPLKIP, HELQ, TFPT, TREX2, SMC2, RPA3, DMC1, RBBP6, HUS1B, CCND2, DDIAS, TCP1, PPP4R4, SMARCB1, MCM2, MGMT, POLR2L, SMARCAD1, FANCI, SMARCC2, UBB, PELO, PER2, UVSSA, NABP1, ERCC3, SLX4, PARPBP, ATXN3, PER3, RAD54B, EIF2A, TTI2, POLQ, PDS5B, SMARCA4, CDC6, HLTF, POLG2, NTHL1, TOP2B, CIB1, NCAPH, NHEJ1, SLX1A, ALKBH2, TYMS, POLA1, NSD1, RPA1, ZRANB3, CDK7, ZSWIM7, ARID1A, POT1, POLR2H, TERT, DKC1, CDK4, RAD23A, BRD7, CHD8, DCLRE1A, WDR48, RUVBL2, MLH3, BRIP1, GADD45G, HMGB1, ATRIP, CSNK1D, UBE2V1, MASTL, PIAS3, CBX8, MCRS1, TOP1, BAP1, HMGB2, PARP1, DBF4, PPP4R2, SUMO1, ATF2, RECQL5, XPA, MUS81, HES1, RAD52, ERBB2, CHRAC1, NCAPD2, CHAMP1, FANCL, TP53, GTF2F2, TRIP13, REV3L, SMARCA5, FANCB, TIPRL, SMC1A, BAZ1A, DNMT1, BCAS2, RASSF7, GTF2H3, MAPK1, GINS1, WEE1, NBN, UBE2I, MAD2L2, CDC25A, NEIL1, POLD1, CDKN2D, NSMCE4A, COPS6, CUL3, CDC5L, MCM7, CCND3, MTOR, MCL1, IGHMBP2, POLN, ATRX, RAD54L, TTI1, XRCC1, HDAC2, CLK2, BUB1, TRIM33, MDC1, RAD9A, SMUG1, UBE2V2, KAT2A, POLE4, POLG, PIN1, DICER1, RRM2, RNF168, INO80B, TEP1, COPS8, USP1, EYA1, RNF8, YBX1, WRAP53, RAD23B, FEN1, BTG2

Column: 12943_2021_1405_MOESM3_ESM.xlsx-eg-gene; 12943_2021_1405_MOESM1_ESM.xlsx-er-gene
Caption: (both for mutation and expression) to all the available genes (~ 18,000) (Additional file **3**)  Additional file 3
Genes (518): ATF2, RAD51D, USP48, EGFR, SMC4, POLA1, UNG, ARID1A, FANCE, DDX1, CDC25A, CDKN1A, WEE1, RRM2B, MNAT1, STAG2, TIPRL, PBRM1, INO80D, PLK1, KDM4C, TCP1, RAD21, MLH1, MDM4, CCNB3, ALKBH3, NTHL1, UBE2N, POLR2F, BAZ1B, PIF1, SMC6, BCAS2, BTG2, STAG1, DDX11, HFM1, SMARCA5, MDC1, CLK2, RFC3, RFWD3, CDK7, MCL1, TOPBP1, MAD2L2, UBB, EHMT2, PRKCG, HDAC10, GADD45A, XPC, PHF11, ERCC6, UBE2B, ING3, TIMELESS, PER2, LMNA, POLA2, RMI1, DCLRE1B, RPA3, RPA1, DHX9, FEN1, FAN1, MCM7, ATRX, PDS5B, DDIAS, RAD1, GPS1, GTF2H4, RNF4, SMARCAD1, MSH2, ATXN3, NBN, BLM, TADA3, REV1, POLE, TOP2B, CDC25B, POLL, TERF1, NAIF1, EID3, RAD51B, MBD4, GINS1, CUL3, XRCC2, DAXX, POLQ, RAD54L, MAPK1, ALKBH2, TP53BP1, ELP3, POLI, POLR2H, WWOX, APEX2, RUVBL1, UVRAG, COPS2, PDS5A, HINFP, NCAPH, CUL4A, ASF1B, RAD17, ACTL6A, VCP, POLD1, NFATC2IP, HELQ, XRCC1, YBX1, RAD18, COPS4, SUMO1, CHAMP1, ALKBH1, TINF2, PMS2, TIPARP, PPP6C, SMARCAL1, CUL5, CDKN2D, TERF2, EME1, SLX1A, XAB2, MSH4, COPS7A, ATRIP, SIRT1, CCNA2, ELP2, CETN2, POLK, RFC5, WRN, HES1, POLE2, CSNK1D, DMC1, TOP2A, NSMCE4A, DCLRE1A, CDK2, PARPBP, TNKS, CHEK2, RAD9B, POT1, BRIP1, STK24, SFR1, UIMC1, APLF, PPP4R2, IP6K3, DLGAP5, AUNIP, SHPRH, POLD4, BRCA2, WRAP53, GEN1, SMC5, TDP1, CCNA1, OGG1, MDM2, CHRAC1, LIG3, CCND2, RPS27L, CCNC, POLR2I, RPA4, PER1, PIN1, POLR2J, RAD50, NEIL3, TRIM28, H2AX, LIG4, HMGB2, TIPIN, GTF2H2, PMS1, CCNE1, FANCF, RBBP8, RPAIN, HLTF, ESCO1, CCNO, KDM2A, UBE2A, NCAPH2, TOP3B, SMC1A, FANCI, TTK, GAR1, NEIL1, TNP1, TDP2, ENDOV, ATR, FHIT, CHD8, ERCC1, MTOR, DNTT, BRCA1, PELO, APC, BAP1, VHL, ASF1A, YWHAZ, RAD51C, NFRKB, FANCC, POLE4, SMARCB1, PRMT6, KAT2A, PARP10, RBX1, UBD, PPP4R1, BARD1, COPS7B, CHEK1, EEPD1, TDG, MUS81, POLR2K, PER3, FANCL, POLM, POLD2, DBF4, UBE2V2, CDCA5, ING1, PPP6R1, MSH5, INO80B, INO80, TEN1, DKC1, SMUG1, ERBB2, EME2, PRPF19, INO80C, RAD51, MCM9, CRY2, NUDT1, POLD3, MLH3, RPA2, TP53, UBE2V1, RFC1, ERCC2, TLK1, PPP4R4, RAD9A, H2AZ1, MEN1, TGFBR1, PIAS2, ORC1, SMARCA4, AKT1, RRN3, RMI2, DICER1, WDR48, ERCC8, SMARCE1, POLR2G, GTF2H3, SPO11, LIG1, AMN1, ARID2, TOP1, DNMT1, NOP10, ODC1, PCNA, PALB2, GTF2F2, ORC6, HUS1B, NHP2, PARP4, RAD52, CIB1, TEP1, UVSSA, ARID1B, RFC4, TYMS, ACD, GTF2H1, NSMCE2, USP1, RNF8, PPP4C, ERCC4, GADD45G, ACTR5, TTI1, NABP1, UBE2T, PIAS4, MCM2, CTC1, NIPBL, XRCC3, POLG, MASTL, TRIP13, EYA3, COPS3, HDAC2, DUT, POLR2L, SPRTN, ERCC3, KAT5, RAD23B, NHEJ1, ABL1, RIF1, DYNLL1, POLG2, CLSPN, INO80E, ANKRD28, BRCC3, RASSF7, CDC6, NSMCE1, UBA1, SOD1, PIAS1, POLR2E, PPP6R2, FANCD2, FANCG, RFC2, UBC, RTEL1, FANCB, KDM5A, POLR2D, MSH3, POLR2C, XRCC5, TONSL, MGMT, KAT6A, CBX8, DDB1, ZRANB3, IGHMBP2, CDK4, SPIDR, TELO2, STK11, POLB, UPF1, NSD1, PHRF1, SMARCA2, BRD7, APTX, SAMHD1, CCNB1, RUVBL2, SMC1B, RDM1, POLE3, NABP2, SWI5, SON, RAD23A, TET2, RECQL, TREX2, XRCC6, CCND3, CDKN2A, TREX1, NCAPD2, DDX10, APEX1, TRIM33, COPS8, NCAPD3, HUS1, TTI2, TICRR, PRIM1, BRAT1, CNOT7, YAP1, MCM8, MPG, GTF2H5, PINX1, SMARCC2, RRM1, POLR2B, FANCA, UBE2I, TOP3A, MYBBP1A, EXO1, PIAS3, PHF3, CHAF1A, MMS22L, MUTYH, PNKP, CHD1, TP73, RRM2, PAXIP1, RECQL5, SUMO4, TERF2IP, ANKRD52, BUB1, FAH, POLN, CCND1, PLRG1, SMC3, HMGB1, ACTR8, BAZ1A, PARP3, CRY1, TERT, SLX4, MVP, PARP1, EIF1AD, MCRS1, EYA1, REV3L, COPS6, DDB2, CCAR2, SMARCC1, RAD54B, EIF2A, CENPS, SMC2, CCNH, H1-0, XPA, SETX, ZNF451, TCEA1, SMARCD1, FH, ATM, UBA2, SUMO3, MPLKIP, ERCC5, PPP6R3, XRCC4, NCAPG, SMG1, NPM1, CCNB2, SUMO2, SMG6, RBBP6, COPS5, ANKRD44, NCAPG2, CSNK1E, ZSWIM7, ORC4, CDC5L, POLH, PARP2, NEIL2, MSH6, RNF168, MAPK14, FANCM, TFPT, DCLRE1C, MMS19, CHAF1B, SETMAR

Column: 12943_2021_1405_MOESM3_ESM.xlsx-ec-gene
Caption: (both for mutation and expression) to all the available genes (~ 18,000) (Additional file **3**)  Additional file 3
Genes (357): SMARCE1, RAD50, POLK, BLM, CHAMP1, DICER1, INO80, MVP, TOP1, ODC1, POLE4, POLR2D, FEN1, TADA3, PRIM1, POLM, HMGB1, SWI5, TTK, NUDT1, DHX9, RRM1, HUS1, DYNLL1, KDM2A, DDB2, CUL5, NABP2, PPP4R4, RMI1, PPP4R1, FANCD2, DBF4, TERT, HUS1B, STAG1, UVRAG, TCP1, CHAF1B, POLE, TIPARP, POLR2F, LIG3, RAD9A, CNOT7, PARP3, DCLRE1B, MUTYH, POLR2J, YAP1, GADD45G, POLI, SMC1A, KDM5A, RPA3, RAD54L, ATR, MBD4, RAD1, RFC4, GTF2H5, TERF2, HINFP, RNF8, MCM2, TGFBR1, MDM4, POLR2K, ANKRD44, APEX2, PPP6R3, TERF1, ERCC6, ARID1B, CCNC, BCAS2, NAIF1, POLL, NCAPD3, XRCC4, PPP4R2, MEN1, DNMT1, COPS7A, SUMO1, RNF4, BAP1, ERBB2, PHRF1, XRCC3, POT1, ANKRD28, SMARCA5, PDS5B, CCNE1, TYMS, TIPRL, BRCC3, RBX1, CCND3, DCLRE1C, FHIT, PNKP, PPP4C, ENDOV, SAMHD1, YWHAZ, TREX1, TINF2, RAD23A, ERCC1, RTEL1, PIN1, TEN1, ACD, RAD23B, INO80B, PELO, TRIP13, PARP2, SHPRH, CENPS, SPIDR, EGFR, ASF1A, GTF2H2, CDK4, POLQ, TOP3B, NPM1, XRCC2, CDC25B, CTC1, POLR2E, PHF11, XRCC1, CDC5L, APLF, PARP1, APEX1, CCND2, CCNB2, STK24, EID3, FANCM, RIF1, ERCC4, DCLRE1A, FANCB, GTF2H3, ABL1, FH, PAXIP1, ERCC8, NOP10, SMARCA4, AKT1, INO80E, RFC1, SMARCD1, CHD1, ASF1B, XAB2, RAD51D, KAT2A, PIAS4, TNKS, ERCC3, NFRKB, UBC, ARID1A, ACTR5, FANCG, POLG2, ALKBH2, NTHL1, SMARCA2, STK11, TOP3A, MNAT1, POLR2H, BUB1, SLX1A, CLSPN, PLK1, EIF2A, SUMO2, RAD51B, WRAP53, MPLKIP, NCAPD2, LMNA, TRIM28, CSNK1E, ELP3, POLE3, PALB2, MASTL, FANCI, TP53BP1, RFWD3, SMARCAL1, TOP2B, XPA, BRCA1, TOP2A, GTF2F2, CCND1, UBE2I, MAPK1, ORC4, BRAT1, TIPIN, PARPBP, RRM2B, TREX2, PIAS1, DNTT, SMC6, PIAS2, RPS27L, GINS1, NCAPH, UBE2B, UBE2T, PARP4, ERCC2, FANCE, NHEJ1, ANKRD52, PARP10, MCM8, NSMCE2, USP1, CHD8, NSMCE4A, MCL1, ATRIP, RDM1, NIPBL, PDS5A, PPP6R2, SOD1, SUMO3, MDM2, ARID2, ZNF451, APTX, PER2, RBBP8, BARD1, USP48, SETMAR, SMC3, EIF1AD, CHRAC1, CUL3, MSH4, STAG2, CDC6, MAPK14, CSNK1D, ZSWIM7, PRPF19, KDM4C, SETX, FANCL, CHEK1, POLG, RASSF7, COPS7B, ATF2, CHAF1A, COPS5, IGHMBP2, DDX1, TRIM33, GTF2H4, ELP2, KAT5, TDP2, VHL, POLH, ATRX, DDX10, XPC, DAXX, SMG6, TCEA1, ING1, PRKCG, HES1, POLR2I, BRIP1, RUVBL1, NEIL1, GAR1, UBE2A, CDKN1A, VCP, SPRTN, NEIL3, POLR2G, PPP6C, H2AX, ALKBH3, NHP2, FANCA, DUT, CDCA5, NCAPG, COPS8, FANCF, SLX4, RNF168, OGG1, MYBBP1A, TDP1, WRN, CLK2, COPS3, RAD17, INO80C, ZRANB3, WDR48, RPA1, HDAC2, ORC6, NCAPH2, ESCO1, CDC25A, MLH3, RAD52, FANCC, RMI2, SMARCC1, LIG1, UBE2N, WEE1, CDK2, BRCA2, SMARCAD1, NFATC2IP, TICRR, ING3, POLA2, DKC1, CCNA1, RECQL5, COPS4, ACTL6A, MMS19, MCRS1, H2AZ1, SMC1B, SMARCB1, TFPT

Column: 12943_2021_1405_MOESM3_ESM.xlsx-mr-gene
Caption: (both for mutation and expression) to all the available genes (~ 18,000) (Additional file **3**)  Additional file 3
Genes (454): SMARCA5, NSMCE1, RAD17, CCND2, ARID1B, REV3L, TLK1, CDKN2D, ASF1A, GAR1, XRCC2, SMARCE1, CUL4A, TOPBP1, BAZ1A, DCLRE1C, RAD23A, SMC6, POLR2D, POLA1, CCNA2, CIB1, RNF4, HLTF, H2AX, POLG2, CDK2, MCM2, DDIAS, TFPT, COPS2, DDX11, TP53, ATR, TERF2, NCAPG2, BTG2, LIG3, DNTT, CDCA5, EME2, NCAPG, ANKRD28, PER1, SPRTN, PMS2, XAB2, YBX1, SPIDR, MCRS1, NSMCE2, HUS1, CDC6, SMARCA2, TDP2, RAD50, GTF2H4, TIPARP, PARP4, POLR2I, RASSF7, HDAC10, SFR1, POLH, PIAS3, POLD2, ELP3, FANCD2, UBE2B, ATF2, PIF1, NHEJ1, YAP1, RAD51, CDC25B, TCEA1, DHX9, EIF1AD, AKT1, RFWD3, UBD, CDK4, RECQL5, H1-0, DAXX, INO80B, SMUG1, HMGB2, PIAS2, TTK, ERCC1, MBD4, FANCL, RNF8, SUMO2, NFATC2IP, CNOT7, CETN2, NABP2, CTC1, ERCC5, DCLRE1B, EHMT2, ALKBH3, UVRAG, RPS27L, PHRF1, ZSWIM7, ZRANB3, GEN1, EID3, RAD1, RRM2B, BARD1, KDM5A, DLGAP5, TIPRL, CLK2, FAN1, SMC1B, SMC2, ABL1, STAG1, XRCC3, YWHAZ, PPP6R2, BLM, KDM2A, PHF3, RBBP6, TYMS, RRN3, SUMO1, CHRAC1, PAXIP1, NEIL2, HFM1, MSH6, TGFBR1, TP73, TOP1, POLR2C, POLG, ING1, ERCC4, CCNE1, PARP3, MUS81, CDK7, UBE2T, TTI1, RAD9B, TADA3, CCND1, GTF2F2, GTF2H3, ORC6, HES1, VHL, SON, RIF1, SMC3, RMI1, ACD, ACTR8, SHPRH, CDC25A, CCNH, POLD1, RBX1, POLD4, NEIL3, MLH1, ZNF451, MCM7, WRAP53, PNKP, TDP1, HUS1B, MVP, TONSL, LIG4, PPP6C, APEX1, CUL5, UBA2, PALB2, MPG, TIPIN, PBRM1, GPS1, POLM, PPP6R1, RNF168, EXO1, BRCA1, PLRG1, MUTYH, COPS4, DDX1, PPP4C, INO80, POLE4, RAD51B, EGFR, TREX2, APLF, FANCA, UNG, CHEK1, PRMT6, POT1, MDM4, CCAR2, UBE2I, MPLKIP, NCAPH, ORC1, NCAPH2, NTHL1, EEPD1, SUMO4, RFC4, MDM2, APTX, TOP2B, H2AZ1, PDS5A, NFRKB, RFC1, APEX2, RUVBL1, PARP2, CHAMP1, TERT, RTEL1, CSNK1D, FANCM, GTF2H2, MAPK14, RFC2, NCAPD3, BAP1, MSH2, XRCC1, ATRIP, RAD51C, TERF2IP, TINF2, MMS19, RPA3, STAG2, POLR2G, WWOX, NAIF1, SMARCAL1, TRIP13, SMC4, PMS1, ERBB2, PARP10, FANCC, POLR2H, NHP2, PIAS1, UBC, ERCC3, XRCC4, NPM1, TP53BP1, XPA, FANCI, HELQ, PELO, KAT5, APC, RPA1, DNMT1, COPS7A, NBN, DDB2, CCNB3, CCNO, OGG1, EYA1, RPA4, UBA1, TOP3A, INO80D, COPS3, TTI2, POLK, KAT6A, ALKBH1, TDG, RPA2, CHEK2, DUT, PHF11, ARID2, UPF1, PDS5B, MCM9, RDM1, CSNK1E, FANCG, SETMAR, FANCB, BAZ1B, ORC4, NABP1, INO80C, TEN1, HMGB1, POLN, DMC1, PPP4R2, SMARCD1, BUB1, TRIM33, SLX1A, TREX1, BCAS2, SPO11, RAD21, IGHMBP2, GADD45A, CBX8, MNAT1, MMS22L, POLL, SMARCB1, USP1, TOP3B, FANCF, ERCC8, LIG1, XRCC5, MAD2L2, SMARCA4, WDR48, EME1, CHD8, POLR2B, PPP6R3, UIMC1, NSD1, POLR2F, PPP4R1, RAD52, BRAT1, ING3, POLR2J, UBB, EYA3, NIPBL, ANKRD52, NSMCE4A, CCNB1, CCNB2, SAMHD1, MTOR, CRY2, ARID1A, POLR2E, USP48, RAD51D, CUL3, ASF1B, NCAPD2, STK11, COPS8, XRCC6, ESCO1, TEP1, BRIP1, PARPBP, SMC5, PINX1, ATXN3, PARP1, NOP10, UBE2V2, PIN1, GINS1, ATM, MLH3, CDKN2A, MDC1, CCNA1, PPP4R4, CHAF1B, ODC1, ALKBH2, DCLRE1A, DKC1, ENDOV, NEIL1, MSH5, CCNC, DBF4, CCND3, KDM4C, RAD54B, COPS7B, CENPS, MSH3, FH, GTF2H1, SETX, RPAIN, POLB, TERF1, MAPK1, TELO2, WRN, ERCC2, WEE1, INO80E, UBE2N, SMARCC2, POLE3, GTF2H5, ELP2, ACTR5, CHD1, BRCA2, RBBP8, LMNA, RFC5, REV1, POLE2, GADD45G, CLSPN, RAD9A, RMI2, EIF2A, ANKRD44, IP6K3, TIMELESS, ATRX, UBE2A, POLQ, BRCC3, PLK1, MEN1, BRD7, MSH4, MCL1, PRKCG, PIAS4, POLR2K, TET2, TCP1

Column: 12943_2021_1405_MOESM3_ESM.xlsx-mr-c
Caption: (both for mutation and expression) to all the available genes (~ 18,000) (Additional file **3**)  Additional file 3
Genes (1605): CDA, DAXX, DTWD2, INTS5, P4HA3, EMC10, OR52E6, TRAPPC3L, KMT2B, PRKRA, ISYNA1, PSMD7, LRP2, DHX34, BOP1, GALNT7, VDAC2, BTBD19, DTWD1, CAPN11, CIMIP6, TRIM71, SLC25A47, GNGT2, RPL32, RAD9B, PPDPFL, MYL12A, TAF9B, JPH4, TTC21A, USP6, IGSF9B, TMEM63A, COPS9, ALG12, SYT10, ABCA2, STAT5A, BTBD9, HMOX2, RPS23, RPL9, TET1, CFAP53, MAP3K4, ZZEF1, AAMP, SYPL2, COL10A1, RRP1, PHAF1, ZNF729, CD82, KCNK5, OR8H1, TECRL, CGRRF1, ZNF680, SLC6A16, SLC4A9, WNT4, TRAF3, SLITRK2, C1QTNF5, ARL5A, AMBN, MMP9, TMEM259, OR5D14, HMG20A, FAHD2B, TCP11L2, MOCS1, MAT1A, MRPL18, TNF, CIB1, DDX3X, EIF2S3, KRT222, OR4M1, PGP, KANK2, SCAMP2, OR5B17, TPD52L3, C2orf69, UBQLNL, ASTN2, MSC, CEP15, GTF2F1, BRMS1L, CNR2, MTRFR, FHL3, STMN1, CHD9, H3C13, DNAH2, ZNF561, SLC19A1, GPR19, MAP3K7CL, PNKP, CASR, NTN4, GATB, ASAP1, NPVF, STAU1, STEAP2, SLC7A10, SNAPC5, F5, ZNF235, ZFP36, DPF2, DFFA, DOK1, UBD, BCAS1, CPLANE1, SLC24A3, IFT172, PAGE1, PRKAG1, ITGB4, NAXE, TXNDC17, SF3A3, CDKN3, NDUFAF4, TOMM70, B4GALNT1, DPY30, NQO2, CWC15, SOX13, PYDC1, RPS24, HPS4, MFAP5, ANAPC15, SERPING1, C19orf25, ANAPC2, SYCP1, AKT1, LETM2, SRRM4, KCNB2, EIF4EBP2, FAM162A, HOXC4, VWA1, CTNND2, CAP1, DAPK1, USH2A, L3MBTL4, IL1RAPL2, NME3, ADAT2, ALPL, TSHZ3, SPTA1, GRPR, STC1, ZFC3H1, RABEP1, ZNF778, SMARCA4, DZANK1, XPO7, TMEM258, DALRD3, SKIC2, HS6ST2, EXOC6B, DOHH, BTNL2, INTS8, GPR143, OR14A16, TCN2, SLC35A2, MRPS30, ATRNL1, PHYHD1, TTR, PATL2, TIGD4, CYTIP, BTBD16, FAT3, SMARCC1, FSIP1, ZNF415, CA5A, KCNJ16, MRPS33, CBR3, PITX3, MTRR, CTXN2, GNB1, B3GAT2, CELA3A, ZNF30, DPPA5, TMCO2, MPDU1, MEOX2, RGPD1, IFFO1, NPIPB6, SCAF1, FKBP4, CFAP418, VSTM2A, MYH1, PSG5, C1orf35, PRTG, H2BW1, BCL2L13, TNNI2, ACY3, IFT46, ANKDD1A, CTLA4, OR6F1, THRAP3, BTN3A2, NOTCH4, CPA6, OR13C2, AQR, GJB3, TMEM131, CCDC87, CYP2E1, SOD1, CCDC8, CUZD1, PCLO, RPS15, CCDC180, PPP1R3G, NTN3, BDH1, ATL2, SNRPD1, ADGRL3, NCOA3, LEPROTL1, RPL23, REL, FAM174C, TUBGCP2, BOLA3, NDUFS2, MINDY1, DOCK9, ABHD14A, TIMM50, POLR2H, PKNOX1, C8orf74, MYH15, SLAMF7, UTP6, PDE6G, MAF, FBXO17, GABRP, PPIC, GSTM5, SEMA5A, CKAP5, ZNF587, DYNC1H1, ZNF587B, DARS2, GRIA2, ZNF662, NHEJ1, SLC4A7, CD28, BRAF, TRIM42, OR4K15, EHF, GJA1, ABCF2, DNAJA3, ASB9, TRIM21, RPTOR, APC2, NEFM, ODAM, EVA1C, STX4, TNMD, TAF15, RGCC, SLC35B1, IPO9, ABCA12, MAPK7, TMPRSS2, MSH4, TMEM177, IDI2, PLXNA4, ARMCX1, COMMD10, CMA1, MISP, HDAC3, POLD4, OR4K2, ATM, TRPA1, ANKS1B, XDH, SULT2B1, CACNA1E, DEGS1, NINJ1, UBR7, CTNNB1, ZCRB1, H4C16, SUV39H1, OR5K2, MRPS16, TMEM202, PNCK, RAB11FIP5, TNRC6B, ATPSCKMT, PDCL2, DET1, ACTL10, DNAH10, PDE6D, LEMD2, PPP1R15A, GPBP1, SORCS2, OR52I1, OR13D1, INTS2, HNRNPA2B1, ADGRE3, XRCC1, CCDC97, PMVK, CD3G, HGH1, NRBP1, PTGDR2, CHCHD3, RBP7, LRRCC1, PPIP5K1, PASD1, CAND1, PNPLA6, AP4S1, GUCD1, EVX1, ARL9, ZSWIM2, ID2, UPK1B, KMT2D, TAF1C, CITED1, RPP25, EIF3J, PSMG4, IL22RA1, SLC46A1, OR9G1, COQ2, RNF112, HINT2, OR2L13, IFT52, ACACB, GSR, KRT33A, USP31, HMGB3, NCOR2, PLEKHF2, EP300, ZNF146, KCNH5, OR8J1, ING2, XKR7, ROPN1, EFNB2, PIGS, LRRC69, RELN, ZNF621, TVP23C, NMS, PIN1, ARF3, RIN3, OR8K1, PHF3, SLC29A2, TRHDE, VMA22, ZNF223, CARD10, SIAH1, RPS12, ZNF232, TUBAL3, KCNH2, HAT1, MYBPHL, C7orf25, CENPK, FBXO43, MMACHC, ZNF730, UNG, GAS2L1, TXN2, C4orf33, ZNF331, MRPL1, SPATA31A6, REXO1, LRRC75A, RNASEH2A, SASS6, PCSK2, EPHX2, POSTN, TRNAU1AP, HOXD13, FN1, TIMM23, TSPO, SH3RF1, ZCWPW2, ADCY8, FNDC8, CLDN4, IKZF1, SNURF, TTC32, OR10A5, ZFP3, H2BC21, FAM217B, TCF20, ZNF423, SYCP2L, NUDT3, SIGMAR1, OR6C1, ETV5, LRP1B, GLMN, TEX9, ZNF454, ANAPC1, REG1A, ZNF688, SNRNP48, FRAS1, KRTAP10-6, POMT1, OGFR, ATAD5, MRPL19, CORIN, C2orf80, RBX1, RTCA, ARFGEF3, CDX2, PSME2, CPNE4, UTS2, MS4A6A, SOX3, RAB13, ZNF555, CTIF, ORC1, CLEC7A, GYS2, PDCL, RPAIN, TRIM55, CCDC57, GCN1, JTB, SELENOI, CTTN, GRM3, PDC, FBXL13, MYO7B, EXOSC4, ZNF560, ECT2L, LRRC23, SOCS1, GJA8, LAMA1, PFDN2, TBX6, CNPY1, H2AC7, TMEM243, SOHLH2, OR51I2, SLC33A1, LILRB1, PPIB, TENM1, ANO4, NCF1, SERTAD2, IFT57, RAD51AP1, RNF19A, KRT3, ADAMTS2, AGAP4, NXNL2, SIAH3, ERICH3, SLC1A6, MRPL27, ITIH4, SETMAR, KTI12, CNNM3, EIF2AK3, MIB2, SYN3, ALB, PRRG3, EIF2B2, GPD2, KRTAP26-1, GPX8, NOS1, AKT3, SDSL, LAMTOR3, POPDC3, MCIDAS, RGMB, RAD21L1, MID1IP1, PPM1F, LYST, WARS1, ZNF449, CEL, LRRC58, SCN2B, CRTC1, ELAPOR1, ARHGAP25, FAAH, EIF4E, AQP3, AMIGO2, SERAC1, SDIM1, PDE11A, ANKRD26, KEAP1, ATRX, RPS11, WAC, CACNA1G, COL4A3, SIK3, TSPAN5, CKMT1B, FLYWCH2, MPV17L, BMAL2, ALPI, TECTA, CRAMP1, EVI5, VPS37C, RBFOX2, ICAM4, HES6, EFCAB11, EVA1B, MIB1, KIAA0232, GLIPR2, SEPTIN8, PLXNA1, RALGDS, MAP3K2, ERMN, UQCRH, RNF149, ZNF48, EFNA1, DAZAP1, C2CD4C, CNGA3, CHN1, FAIM, DNAH8, ARC, NALF2, RRAGB, PRR12, ACMSD, MIDEAS, VASP, SLC5A2, TRIM17, RYR3, GDPGP1, SLC35D4, HUWE1, ST8SIA6, POLG, GALNT12, IMPDH2, ANHX, IFNG, KNTC1, COX11, BORCS5, NLN, SRCAP, PRCP, TRPM2, CST1, HSD17B6, NSG2, HAUS6, HIPK3, KRTAP21-1, SEC61B, SIL1, KNSTRN, USP51, PIRT, TCHP, HOPX, ATP5MJ, CCT8L2, MRM1, RAD51B, ATRN, ARSK, GNAT1, PTGDR, HSPB2, RFLNB, NIF3L1, RAD54L, NOL3, CASP9, SLC25A37, KCNQ3, NR5A1, RHOB, COL4A4, ORC2, KTN1, ZNF506, FAM91A1, HCFC2, BDKRB1, THAP1, DCAF7, RAB44, NMT2, ZNF441, GINM1, PBRM1, RTN4RL1, ANXA5, PRELP, EDARADD, DUSP10, SEPHS2, PLEKHM2, ITM2C, SEPTIN4, ZNF91, EDNRA, OR1S2, KHDC4, LILRB4, DSG3, HDIP1, KANK1, STAB2, GSTZ1, CHTF8, RAD18, NAT10, PCTP, CARD18, NPAS3, CAD, VSIG4, NUDT15, DDI2, ABHD12, NUCKS1, ZSWIM5, CBLL2, CAB39, SLC5A9, TM7SF3, RPSA, FAHD1, LRRC57, CD68, PRL, HTR6, IGFBP2, CYSTM1, CDHR5, STX11, TENM2, MCTP1, SLC35F3, ITK, FASN, MRPS15, UFC1, KIAA0040, HDGF, VIPAS39, TMEM161A, GOLPH3L, EXOSC2, SLIT3, ZDHHC4, EXOG, RAB8B, FASTKD1, HIVEP2, OSBPL2, MROH2B, CHIC2, GPC1, TMEM62, MAPKAP1, ZNF233, RHOU, PRRG4, SPTBN5, SLC25A44, PHF14, ADCK1, CCDC169, GPNMB, AIMP1, NDUFB8, TRAF3IP2, PARD6B, PAWR, BCO2, MYADML2, ZBED8L, WDR19, BRSK2, HHIPL1, GPN3, BAG3, SEPTIN10, TEAD2, TMEM176B, ARMCX4, CD3E, GPR65, CEBPZ, TXNDC11, CYP3A43, NIPBL, APBA1, FAM47E, NLRP9, CHMP3, POMZP3, SRSF1, ADH6, HDHD3, EPHB3, EGF, PLGLB1, GPR6, PIK3AP1, CDCA5, ANKRD45, OCIAD1, CCDC125, ZNF660, NIPAL2, TANGO6, PDXDC1, PPAT, NOS2, ERBB3, CSMD3, SLC22A16, SDHB, WDR48, SMNDC1, CTNNBL1, HECTD1, SPG7, RPL17-C18orf32, GZMH, PTPRA, BCL9L, DVL1, TRIM63, DLEU7, STK32A, EDN2, IL5RA, TAF1A, PFKL, ZNF675, S1PR5, HNRNPM, PRR3, TRAPPC3, HACD2, SLC67A1, NFYA, TTC27, CD4, MAST2, MASTL, WDR36, PPP4R2, ZBTB7A, NKX2-5, NOAZFP, NUP62, HERC2, TNS1, DNAH6, CDH2, SMARCB1, DUSP26, STRC, ORAI1, SYN1, CPAP, ANAPC16, NOMO2, BDP1, GDF7, RNF213, COTL1, TUT4, CD40, AURKB, TMEM11, ALX4, CSTB, ARFRP1, TMEM106C, PREX2, BARX2, LDHD, MS4A13, SLC12A7, YEATS4, SRSF3, SERPINA12, MAF1, DNAJC22, SLC15A3, RNF125, RPS18, B2M, TRIQK, KLF17, CNN1, MNDA, TRIP4, RYR2, CD9, IL31, OR2M5, SESTD1, ACTL6A, PPP2R5D, XYLT1, LOXL2, PGLYRP1, TLCD5, MTMR2, TP53, NRXN2, RYR1, CYB561D1, MRS2, TEF, ENPP2, CHL1, PPM1E, TMEM132A, HSPA8, RB1, GTF3A, LZTR1, CYFIP2, KLF6, PPP3CB, ATIC, NDUFV3, TAAR6, VPS18, UNC79, DNAJC13, NME9, TICAM1, SLC52A1, ENTPD3, STK33, PREX1, CHURC1, MATN3, OBSCN, COL7A1, ACSM2B, MUC22, DNAAF11, FBLN7, UBE2V1, JAK1, CD109, TOR1AIP2, KARS1, ZFHX3, LHFPL6, IGSF11, TSPAN11, EIF6, SLU7, CCDC81, LIMK2, ZNF251, CYP2C8, CD99L2, TTN, ZNF703, NETO2, STAT4, TAS2R14, SPAM1, HIGD1A, RMDN2, RAG2, CFLAR, FDFT1, EFNA3, EXOSC7, BNC2, GJB4, VSTM5, COMP, IMPA2, SLAMF6, UBE2E1, KRT78, RGS13, BIRC2, STK26, SLC28A3, TNFRSF18, SMOC2, COIL, ALPP, ARHGAP28, NLRP13, CCDC68, C1QL2, GPAT2, SLC36A3, EEF1E1, PPP3R1, PSMG1, DENND1C, ANGEL1, RASA4B, DOCK3, CDC42BPB, TOGARAM2, UBB, TCOF1, ARRDC2, GRIK1, NIPAL1, WDR87, CYP26C1, UPP2, CPAMD8, LBX2, KRT10, UNC13C, DMAP1, OR7E24, CTSG, HPSE, CLCN3, MITF, REM2, CCNJ, PSAPL1, FAM227A, ATP9B, STARD9, SYNE1, TBC1D3F, RWDD1, CHORDC1, GARIN5B, LAMA2, CPLX3, MAML3, SOD3, ZNF582, USO1, CERS4, HIF3A, SPIN4, OR8B4, C12orf42, CYP2F1, PTEN, CXXC4, CLDN3, HYI, PAXX, TSPAN3, CCNC, AGFG2, TJP1, CDK2AP1, C14orf93, HSD17B12, ZFP82, SLC4A2, ACSM1, ABRA, FCRL3, EXOSC8, LRR1, PLEKHG5, CES5A, EPAS1, R3HCC1, CNTFR, TMEM235, IL12A, MED6, CUTC, MTFR1, KMT2A, RPH3A, SRSF12, PGM3, EIF4ENIF1, PDE6H, DST, SPC24, IFNL2, RFX8, ELL2, CLCN5, TRMT1L, MAGEA10, SLC35G1, STAG2, COX6A2, CEP19, VMA12, ZNF333, GPX5, MMP17, NPHS2, PLA2G12B, CEP126, APOBEC3D, MYO18A, PPM1L, MPHOSPH8, BCR, UTP11, GOLGA8R, PTN, GNA11, YY1, FAM187B, WDFY3, CCDC152, C5orf52, LONP1, SLC41A2, DTYMK, CNTN1, RRP9, GPR82, CS, NEK2, ARAP2, TRIM37, LIAS, SLC25A11, NRAS, OTOS, CRYL1, RAB40AL, RRBP1, MLLT10, CCDC40, SPRYD3, CBFA2T3, NDC80, TEX10, CHIT1, DNAJB14, CCDC47, OR1E2, CLIC3, NDUFA12, ACHE, POC1B-GALNT4, OSGIN1, CACNA1B, MRPS35, PAX7, ZC3H11A, TMEM150B, CRB2, LRRC71, UTP18, MPG, S100A10, GOLM2, MBNL2, ATP6V1C2, USF3, LITAF, ANKRD7, ADCY5, SAPCD1, RNF135, MTF2, TUBA4A, TAS2R9, DUSP19, FXYD1, AKAP6, FNBP1L, ZBTB45, C1QTNF7, DIRAS3, SLC30A7, IMP3, COASY, CSPG5, RPS27, DNAH9, DNAJC5B, PLEKHO1, RRP8, SECISBP2L, ULK1, SLC35B2, TDRD1, RP1L1, CYTH4, ZNF577, SERPINB5, FHL5, IFNLR1, AADACL3, ACADL, PCDH17, B3GNT7, ZNF639, KRT1, KCNK6, LDAF1, ALDOC, C3orf80, SMIM30, LIN52, UQCC2, COL9A2, BTNL9, CCDC190, COX18, PYCR2, FOXE1, TRPV2, ALOX12, PRMT2, CA11, FTL, CDKN2D, KCNE2, VHL, HSD3B2, PLEC, SH3GL3, SCP2, CITED2, CXorf38, PPFIA1, PSMB8, ZMYM5, EPHB4, ZBBX, KRAS, GPR171, LRRC73, ZFAND3, INTS1, MFSD1, COL11A2, CHRFAM7A, TPPP2, ZCCHC17, RAB37, KYAT1, C1orf162, KRTAP4-16, BNIP3, CYP1A1, SPATA4, LILRA4, ARID3B, MAP2, OR52H1, PRR5L, SHFL, EPB41, BABAM1, RC3H2, SMPDL3B, ARID1A, NME1, HPCAL4, GAPDH, F2R, PROC, RGS20, SLC2A7, NLE1, HSPA5, PARP2, DCTN5, TMEM187, NHLRC3, PMFBP1, RASSF7, DPH2, NEB, CELSR2, ITGAE, NSMCE4A, LTAP1, NRGN, TEKTL1, PTX4, KIF14, MORC4, KCTD15, NXPH4, IRS4, IDH1, PRKCZ, ERBIN, GNG5, MYH10, PIEZO2, GNG7, GPR152, SUCNR1, BAIAP2L1, SETD1A, TMED7, POLR3H, IFT88, JOSD1, LRP1, MLLT3, ZFYVE28, IL37, MOSMO, ERP27, DNAJB8, LCE1B, CCHCR1, TMX4, OR2T1, RABAC1, LILRB5, LSP1, DSCAML1, FASLG, PLAA, GTF2A2, LIPN, PRKCSH, KNL1, GRID2IP, PRKCE, HACL2, TCHHL1, PAQR5, SLC36A4, NCOR1, POLD2, CGN, ZNF519, CDS2, ZNF285, MLPH, ZNF23, DRAP1, IL36G, ZNF789, TFEB, OR5M10, ZFHX4, OR10A7, AGT, ID3, TUFM, OR5AP2, DYNLT4, RNF139, NAIP, NPPC, APOBEC4, LRRC43, EDN3, CSN2, PRPSAP2, STON1, NPY1R, SMYD5, RAB24, RGS11, DAZL, IL5, FAM117B, ZNF229, PPFIA2, ADARB1, GOLGA6B, OR2T8, OR14J1, JMJD1C, NRG1, BLTP1, PAM16, SLPI, RSPH14, ZNF709, HSPA1A, HTR3E, RNF43, TMEM267, CRYGD, TLE3, AGMAT, KBTBD11, PRPF31, CCDC85A, MAP1S, KRT38, CAPN2, OR4A15, SSTR5, CECR2, MND1, ERMAP, MYL6B, ATP13A3, NFE2, AMPH, TTC39A, ARID2, NT5DC1, ST3GAL4, ZGPAT, PPP2CB, CAPN3, PRR35, RCL1, PITPNB, EPB42, DSG4, CD300E, MRPL52, SOX9, AMZ2, CASKIN2, CMTR2, LEKR1, APC, DLGAP5, FOSL1, AUH, GDF2, MICAL3, CLDN23, DVL2, CHRNA7, IL18, TIGAR, RILPL2, ACAA2, IGLON5, SLC17A8, WASHC4, FAM217A, LACTB2, CEP350, UQCRFS1, CDCA7, SLC22A4, DPEP1, KCNK10, CNOT1, ANKRD22, FSD1L, TMEM131L, HEG1, TSBP1, COMMD8, PRAM1, SMG5, NFATC1, GUCY1A1, ABCA8, OR6C3, RHOT2, ANK3, MRPS5, UBE2R2, CLASRP, EWSR1, TRMT61A, CARD19, ZNF512, UNC5A, CKLF, PIK3C2B, LYPD6, MRPL10, FABP3, ADGRV1, CDH23, CEP63, SEC14L2, NDUFB9, TSSK1B, ZBTB6, TCAP, BHMT, WHAMM, CIAPIN1, REEP6, ZNF850, PTPN7, BEST2, MIOS, FST, XRCC4, TMEM171, LHX3, LRRIQ3, NR0B2, DACT3, NCR3LG1, COL6A1, WBP4, CHD7, RAB27A, BOC, MAGOH, GFUS, GORASP1, TAP1, SLC39A11, ASIC5, CDKN2A, FOXN2, TBC1D21, ERI2, ARHGAP11A, NPY2R, CD22, KIF21A, CCER1, AFG1L, WSCD2, MINDY3, OR7G3, RBM17, HELQ, FCER1G, FRMPD4, PON3, PYCR1, PLEKHA3, NT5C1B-RDH14, GPR132, PARVA, AGPAT4, DMC1, TMEM72, INPP5K, LRFN2, DPRX, TBX20, OR10AG1, VPS13C, EIF3D, HOXC8, ACAT2, GCH1, ST6GALNAC6, FBN3, MDFI, EPHA5, ZNF239, LPAR3, SNX20, RNF170, PLPP3, FAM107B, MTARC2, EPCAM, CFAP61, ZNF185, APOBEC3G, RAB6A, GSDMA, MDN1, LDLRAD2, CFAP54, STARD3NL, DEFA4, OXCT1, SPATA46, SATL1, SERPINC1, PAAF1, TXNDC12, AIRIM, FBXO25, PIH1D2, CD209, MEGF8, MRPL2, FITM2, FHL2, GTF3C6, CRYGC, NAT1, SRPX, ARHGEF10L, NDUFA9, TSC22D2, HEXA, SLFN12L, PPARGC1A, CCDC12, STXBP4

Column: 12943_2021_1405_MOESM3_ESM.xlsx-mg-gene
Caption: (both for mutation and expression) to all the available genes (~ 18,000) (Additional file **3**)  Additional file 3
Genes (489): LIG4, OGG1, MAD2L2, PINX1, TREX1, EME1, POLL, APLF, PDS5B, PPP4C, BRCA2, TTK, TLK1, KDM2A, SPIDR, XPC, RNF8, UVSSA, ZRANB3, GTF2F2, DDX11, RAD9B, TGFBR1, PPP6R3, ELP2, FH, DNMT1, CCNB2, NPM1, UBB, HINFP, MGMT, CHEK2, TELO2, GTF2H4, ERCC3, POLM, DMC1, RAD51C, RUVBL1, RASSF7, CUL5, CLSPN, CHD8, RMI2, CCNC, FAH, FANCF, USP48, KDM5A, MAPK14, ACTR8, NTHL1, INO80D, TCP1, SLX1A, RPAIN, POLR2H, NCAPG2, RRN3, RPA3, MUTYH, RRM2, FEN1, LMNA, UBE2A, BARD1, XAB2, TERF2IP, H1-0, POLD1, KAT6A, ARID1A, CCNB1, GTF2H5, EYA3, TDP1, UBE2I, ALKBH2, MCM2, MCL1, RPS27L, RAD51, SLX4, SUMO2, ERCC5, UBC, SMG1, POLR2L, BLM, PLRG1, COPS7B, NUDT1, NCAPH, MNAT1, NSMCE2, RAD51B, UNG, UBA2, POLG, POLE4, SFR1, SHPRH, PMS2, ING1, TCEA1, CDC5L, TDG, EHMT2, RMI1, NCAPD2, PRPF19, POLR2B, NEIL2, FHIT, UBE2T, CCND2, RFC2, TIMELESS, WEE1, ERCC1, MLH3, SMARCAD1, SPRTN, PARP4, HES1, CENPS, TFPT, SAMHD1, MSH6, NHEJ1, RRM2B, RFWD3, DCLRE1B, CCNO, NABP1, TET2, GADD45A, SON, COPS7A, TOPBP1, NCAPD3, SMARCC2, HLTF, CCNB3, PER3, PPP4R4, PARP2, CCNA1, DUT, HMGB1, POLR2G, NABP2, TEP1, DDX10, SMG6, FANCM, FANCA, TOP2A, UPF1, HFM1, MSH5, RAD23B, STK11, POLH, MDM2, FANCL, RECQL, TIPARP, XRCC6, APTX, MDC1, DBF4, RPA2, NHP2, IGHMBP2, MCM7, SMARCE1, CBX8, SMARCB1, APEX2, POLG2, TRIP13, APC, RBX1, TIPIN, RFC3, POLR2J, DLGAP5, CCND3, PHRF1, CHAMP1, TOP3A, TINF2, PIAS3, RIF1, MASTL, ERCC8, SMARCA4, RECQL5, RAD17, ANKRD52, ODC1, PIN1, POLE2, NEIL3, PIAS4, KAT5, ING3, GTF2H2, PARP3, TERF1, EXO1, SPO11, SMARCA5, RRM1, CDC25A, LIG3, TONSL, MLH1, CRY2, MVP, YBX1, ERCC4, EIF2A, CHAF1B, TNP1, SUMO4, SMC3, ATR, NEIL1, TP73, EGFR, TTI1, COPS3, IP6K3, MSH3, EID3, CNOT7, TOP3B, HDAC10, KAT2A, MDM4, PPP4R1, SMUG1, NIPBL, UBE2N, POLD3, PHF11, MCRS1, SMC1A, RBBP6, POLR2D, TP53BP1, USP1, RAD23A, TYMS, CIB1, EME2, PRIM1, HMGB2, PALB2, EYA1, MYBBP1A, HUS1, PNKP, SIRT1, SMC2, NAIF1, ACTR5, POT1, RNF168, POLQ, YAP1, POLK, SETMAR, CTC1, RDM1, POLR2C, ORC4, RAD51D, TERF2, CHRAC1, BRAT1, TDP2, RAD54B, POLR2E, ANKRD44, DDB1, AUNIP, SUMO1, NFRKB, COPS4, MBD4, MTOR, COPS5, MCM9, RUVBL2, DNTT, PCNA, NSMCE1, TOP1, PIF1, LIG1, ERBB2, INO80, ALKBH3, NCAPH2, SWI5, BCAS2, STAG1, GINS1, ENDOV, POLN, GTF2H3, PPP4R2, CCNH, RAD9A, ARID1B, BRIP1, CDK7, TRIM33, UVRAG, HELQ, RFC5, POLD4, UBA1, TTI2, ATRX, CHEK1, DDB2, UBD, TICRR, H2AX, WRN, TIPRL, CUL4A, MPLKIP, RPA4, WWOX, UBE2B, GEN1, ZNF451, BAZ1A, POLA2, SMC4, MAPK1, PPP6R2, COPS6, ALKBH1, RAD52, MCM8, NCAPG, RBBP8, FANCC, POLE, CDC6, BTG2, BUB1, CRY1, FANCB, DDIAS, PARP1, MPG, RAD18, PHF3, RAD1, PARPBP, SMC5, ARID2, REV3L, RNF4, TERT, BRD7, POLR2F, ATRIP, HUS1B, TREX2, GAR1, REV1, CCAR2, DCLRE1C, GADD45G, CSNK1E, RAD50, ACTL6A, PIAS2, VHL, DHX9, POLR2I, CDKN1A, UBE2V1, POLE3, NOP10, ORC6, TNKS, DKC1, CCND1, TOP2B, FAN1, FANCI, PRKCG, ASF1B, NSMCE4A, YWHAZ, ACD, ERCC6, CCNA2, RAD21, CDK2, PPP6R1, SETX, ABL1, CETN2, PARP10, ELP3, PLK1, ERCC2, CDK4, SMARCA2, RFC4, AKT1, INO80E, UIMC1, ESCO1, POLB, CSNK1D, MMS19, PRMT6, GPS1, BAP1, CDKN2D, SMARCAL1, H2AZ1, PELO, HDAC2, TP53, SMC1B, EEPD1, APEX1, MSH4, STK24, POLR2K, PAXIP1, ATXN3, RFC1, ATM, PPP6C, POLA1, MSH2, AMN1, DDX1, XRCC5, COPS2, SUMO3, SMC6, POLI, WDR48, PER1, RPA1, NBN, ORC1, ATF2, BRCC3, EIF1AD, CDCA5, CHD1, PIAS1, XRCC1, XPA, CHAF1A, COPS8, DAXX, FANCD2, VCP, SOD1, PBRM1, CDKN2A, DCLRE1A, KDM4C, UBE2V2, CCNE1, CLK2, WRAP53, POLD2, ANKRD28, MMS22L, GTF2H1, BRCA1
